Paper: PMC6711394
Source: Rummagene, which extracts columns of genes from supplementary tables. Genes are given as human symbols even where the study used another organism, and not in the table's order.

Column: v1.xml-Table_1-Gene
Genes (40): ABHD18, AHI1, BAIAP3, CDK6, CHODL, CYP2A6, ELF1, FAM133B, FGF12, GNG7, HDAC9, HINT1, HNRNPCL1, HNRNPCL3, HTR2C, KLHDC1, KLHDC2, LARP1B, MPPED1, MYB, NEMF, NLRP1, POLE2, PRAMEF2, PRAMEF4, PRB4, RANGAP1, RAPGEF6, SIRPB1, SMIM10L1, SMYD3, SORD, TAS2R42, TERB2, TXK, UGT2B17, ZC3H7B, ZNF761, ZNF765, ZNF813
